Paper: PMC3115696
Gene lists read by software from the paper's tables and supplementary files (Rummagene). Names were converted to human gene symbols, whatever the organism studied; row order is not kept.

Column: NIHMS290937-supplement-3.xlsx-full_table_hg18-Gene_Symbol; nihms290937.nxml--Gene_Symbol
Caption: (26.4 Mb) (Table 1). Genotype concordance with SNP microarray data was high (99.7%) (Supplementary **Table 2**)  Summary of confirmed de novo mutation eventsTGM3LAMC3*MYO1AGPR139SCN1A*PLCD1SYNE1TAF1LDCTN5SLC30A5IL1R2AFF4GRIN2B*EPHB6ARHGAP15XIRP1CHST5TTNTLK2RBMS3FOXP1*
Genes (21): PLCD1, EPHB6, MYO1A, IL1R2, AFF4, TGM3, CHST5, FOXP1, SCN1A, TTN, XIRP1, TLK2, RBMS3, GPR139, SLC30A5, ARHGAP15, SYNE1, GRIN2B, TAF1L, DCTN5, LAMC3
